Paper: PMC5833705
Source: Rummagene, which extracts columns of genes from supplementary tables. Genes are given as human symbols even where the study used another organism, and not in the table's order.

Column: 41419_2018_310_MOESM1_ESM.docx-0-Supplementary_Table_1_Primers_used_to_amplify_the_transcripts_in_real-time_quantitative_PCR
Caption: CXCL2 mRNA peaked on day 7 after radiation and then gradually declined (Supplementary Fig. **2A**)  Supplementary Information
Genes (8): CXCR1, THY1, CCR3, CD44, CXCR3, CCR2, NT5E, CXCR2
